Gene lists read by software from the paper's tables and supplementary files (Rummagene). Names were converted to human gene symbols, whatever the organism studied; row order is not kept.

Genes (9): ATM, ATR, CHEK1, CHEK2, MRC1, MRE11, RAD17, RAD50, RAD9A
Column: v1.xml-Table_1-S_cerevisiae

Genes (12): ATM, CDS1, CHEK1, CRB2, ERCC6, HUS1, MRC1, MRE11, RAD1, RAD17, RAD50, RAD9A
Column: v1.xml-Table_1-S_pombe

Genes (14): ATM, ATR, ATRIP, CHEK1, CHEK2, CLSPN, HUS1, MRE11, PRKDC, RAD1, RAD17, RAD50, RAD9A, TOPBP1
Column: v1.xml-Table_1-H_sapiens

Paper: PMC2725198
